Paper: PMC11373444
Gene lists read by software from the paper's tables and supplementary files (Rummagene). Names were converted to human gene symbols, whatever the organism studied; row order is not kept.

Column: 10020_2024_Article_901.nxml-Table_1-Regulator
Genes (8): YTHDF2, ALKBH5, IGF2BP3, METTL3, METTL14, WTAP, FTO, YTHDC1
